Paper: PMC13741781
Gene lists read by software from the paper's tables and supplementary files (Rummagene). Names were converted to human gene symbols, whatever the organism studied; row order is not kept.

Column: 40478_2026_2404_MOESM1_ESM.docx-2-Unnamed_0
Genes (5): AIF1, APP, DCX, OMP, TH
